Paper: PMC6075738 (part 2 of 18)
Gene lists read by software from the paper's tables and supplementary files (Rummagene). Names were converted to human gene symbols, whatever the organism studied; row order is not kept.

Column: NIHMS977848-supplement-6.xlsx-Group1_Seminoma_to_Group2_Semin-Unnamed_265
Caption: we defined a ranked series of miRNAs that distinguish seminoma, EC, and other NSGCTs (**Table S5**)
Genes (932): ABCA6 ABCA9 ABCC3 ABI3 ABI3BP ACAP1 ACCS ACO1 ACP2 ACP5 ACSL1 ACSL5 ACSM5 ACSS1 ACVRL1 ADAM12 ADAMDEC1 ADGRE2 ADGRE3 ADPRH AIF1 AIM2 ALCAM ALDH1A1 ALDH1A3 ALDH3B1 ALOX15 ALOX15B ALOX5 ALOX5AP ALPK1 ALX4 AMPD3 ANK1 ANKRD22 ANO9 ANTXR2 ANXA1 ANXA11 ANXA13 AOAH AP1S2 APBB1IP APOBR APOC2 APOL1 APOL2 APOL3 APOL4 AQP3 ARAP1 ARAP2 ARHGAP15 ARHGAP18 ARHGAP25 ARHGAP30 ARHGAP31 ARHGDIB ARHGEF6 ARL11 ARL6IP5 ARMH1 ARRDC5 ART4 ASCL2 ATG16L2 ATP1A4 ATP2A3 ATP2B3 ATP6V0D2 B2M B3GALT2 B3GALT4 BATF BCL2 BCL2A1 BCL6B BEAN1 BEST1 BHLHE41 BIN2 BIRC3 BPI BTBD17 BTK BTN3A2 C11orf21 C16orf54 C19orf38 C1QA C1QB C1S C1orf162 C1orf54 C2 C20orf96 C3 C3AR1 CA11 CACNA1F CACNA2D4 CACNG3 CAPG CAPN6 CARD16 CARD6 CARD9 CASP1 CASP4 CASP5 CASS4 CAST CBLN3 CCDC102B CCDC159 CCDC170 CCDC9B CCL1 CCL11 CCL13 CCL17 CCL18 CCL19 CCL2 CCL20 CCL22 CCL3 CCL4 CCL5 CCND1 CCR1 CCR5 CCR6 CCR7 CCRL2 CD14 CD1A CD1B CD1C CD1E CD2 CD226 CD247 CD274 CD28 CD300A CD300C CD300LF CD37 CD3D CD3E CD4 CD40 CD40LG CD44 CD48 CD5 CD52 CD53 CD58 CD6 CD68 CD69 CD74 CD80 CD84 CD86 CD96 CDKN1A CEACAM21 CEACAM3 CEACAM4 CEBPA CEBPB CERKL CETP CFB CFP CH25H CHI3L1 CHIT1 CHST11 CIITA CIMAP1B CIRSR CISH CLCN5 CLEC10A CLEC12A CLEC2B CLEC4A CLEC4C CLEC4E CLEC7A CLIC2 CLIC6 CLIP4 CLYBL CMKLR1 CNGB3 COL6A1 COL6A3 COL8A2 COLEC12 COTL1 COXFA4L3 CP CPA2 CPM CPNE7 CR1 CRTAM CSF1R CSF2 CSF2RA CSF2RB CSF3 CSF3R CSTA CTLA4 CTSB CTSD CTSH CTSK CTSS CTSZ CXCL1 CXCL10 CXCL16 CXCL3 CXCL8 CXCL9 CXCR6 CXorf65 CYB561A3 CYBA CYBB CYP1B1 CYP27A1 CYP27B1 CYP4F11 CYP4F22 CYSLTR2 CYTH4 CYTIP DAB2 DAPP1 DAZL DBNDD2 DCAF4L1 DCANP1 DCSTAMP DDO DENND2D DGKG DHRS9 DIO1 DLL1 DNAJC5B DNASE1L1 DNASE1L3 DNASE2B DOCK10 DOCK8 DOK2 DOK3 DPEP2 DPP4 DPP7 DPYD DRAM1 DRC12 DUSP29 DUSP6 EBI3 EFHD2 EGLN3 EGR2 EHF ELF4 EMILIN1 EMX1 EPB41L3 ERAP2 ERP27 ETV7 EVI2A EVI2B F7 FAAH FADS1 FAM111A FAM20C FAS FBLN7 FBP1 FBP2 FCER1G FCGR1A FCGR2A FCHO2 FCN1 FCRL6 FERMT3 FGD2 FGF7 FGL2 FGR FHAD1 FKBP5 FLI1 FLT3 FLT3LG FMNL1 FMO1 FMO2 FMOD FOXF1 FOXP3 FPR3 FTH1 FTL FUT7 FXYD2 FYB1 G0S2 GAB3 GARIN1B GASK1B GATA3 GBGT1 GBP1 GBP2 GBP3 GBP4 GBP5 GGT5 GGTA1 GIMAP1 GIMAP2 GIMAP4 GIMAP5 GIMAP6 GIMAP7 GIMAP8 GJB2 GLA GLIPR1 GLRX GM2A GMFG GNA15 GNGT2 GNLY GP1BA GPC4 GPNMB GPR141 GPR150 GPR171 GPR183 GPR31 GPR65 GPR68 GPR84 GPR85 GPSM3 GRAMD1B GRAP2 GSAP GSN GSTK1 GUCY1A1 GZMA GZMK GZMM HAAO HAGHL HAPLN3 HAVCR2 HBEGF HCK HCLS1 HCST HES2 HEXB HFE HIC1 HK3 HLA-A HLA-B HLA-DMA HLA-DMB HLA-DOA HLA-DPA1 HLA-DPB1 HLA-DQA1 HLA-DQA2 HLA-DQB1 HLA-DQB2 HLA-DRA HLA-DRB1 HLA-F HLX HNMT HOXC10 HOXC5 HPGDS HPRT1 HRH4 HS6ST2 HSD11B1 HSD3B7 HTRA4 HVCN1 ICAM1 ID2 IDO1 IDO2 IFI30 IFIT2 IFNGR1 IGSF5 IGSF6 IKBKE IKZF1 IL10RA IL12B IL12RB1 IL13RA1 IL15 IL15RA IL18 IL18BP IL18R1 IL18RAP IL1A IL1B IL1R1 IL1R2 IL21R IL22RA2 IL23R IL26 IL27 IL2RA IL2RG IL32 IL33 IL3RA IL4I1 IL7 IL7R INSM1 IQCF5 IRAK2 IRAK3 IRF1 IRF2 IRF5 IRGM ISL2 ISLR2 ITGAL ITGAM ITGAX ITGB2 ITIH1 ITIH5 ITPKA JAK3 JAML JUN JUNB KCNAB2 KCNE1 KCNE3 KCNJ10 KCNJ2 KCNMA1 KCNMB1 KCNN4 KCNQ1 KEL KIAA1755 KIFC3 KLHDC7B KLHL6 KLRB1 KLRF1 KMO KRT36 KYNU LAIR1 LAMP3 LAMP5 LAPTM5 LCK LCP2 LDHD LEF1 LGALS2 LGALS3 LGALS9 LHX2 LILRA1 LILRA2 LILRA6 LILRB1 LILRB2 LILRB3 LILRB4 LIMD2 LIPA LIPG LITAF LONRF3 LPAR1 LPCAT2 LPL LPXN LRG1 LRMDA LRRC25 LRRC4 LRRK2 LSP1 LST1 LTA LTB LY6K LY86 LY9 LY96 LYZ MACROH2A1 MADCAM1 MAFF MAML2 MAPK11 MBNL1 MBNL3 MCHR1 MCOLN2 MCTP1 MDFIC MEIS2 MEP1A MGST2 MILR1 MITF MLKL MLPH MMP1 MMP12 MMP14 MMP25 MMP9 MNDA MOB3C MPEG1 MR1 MRC1 MREG MYBPH MYO18A MYO1F MYOF MYOM2 N4BP2L1 NAAA NCF2 NCF4 NCKAP1L NCR3 NEURL3 NFAM1 NFATC1 NFKBIE NIBAN1 NINJ1 NLRC4 NLRP1 NLRP3 NME8 NNMT NOD2 NOG NPL NQO1 NR1H3 NRN1 NUPR1 NUTM2F OGFRL1 OPN3 OR52N4 ORAI3 ORM1 OSCAR OSGIN1 OSM P2RX7 P2RY12 P2RY13 P2RY14 P2RY6 PADI2 PAPLN PARP8 PARVB PARVG PASD1 PATL2 PDCD1LG2 PDGFB PEA15 PIGR PIK3AP1 PIK3IP1 PIK3R6 PILRA PLA2G2D PLA2G4A PLA2G4C PLA2G7 PLAAT4 PLAUR PLCB2 PLCL1 PLEK PLEK2 PLXDC2 PNMA2 PNPLA1 PNPLA7 PODXL POPDC2 PPFIBP2 PPP1R3G PPP2R2B PRAM1 PRDM8 PRICKLE3 PRKCB PRKCD PRRX1 PRXL2B PSMB10 PSMB8 PSMB9 PSTPIP1 PSTPIP2 PTCRA PTGDS PTGER2 PTGER4 PTGES PTGFR PTGIR PTGS1 PTHLH PTK6 PTPN22 PTPN7 PTPRC PTPRE PTPRO PWWP2B PXT1 PYHIN1 RAB20 RAB27B RAC2 RARRES1 RASA3 RASAL3 RASGEF1B RASGRF1 RASGRP1 RASGRP2 RASSF4 RASSF5 RBM44 RCSD1 RD3 RELB RENBP RGL4 RGS18 RHBDL2 RHO RHOXF2B RILP RILPL2 RIMBP3C RIN1 RIPK3 RIPOR1 RIPOR2 RIPOR3 RND3 RNF144B RNF207 RNF212 ROR2 RORC RP1L1 RRAGD RRAS S100A3 S100A4 S100A6 S100B S1PR4 SAMD10 SAMD3 SAMD4A SASH3 SCARF1 SCIMP SCML1 SCML4 SEC14L3 SECTM1 SELL SELPLG SERPINA1 SERPINB1 SERPINB8 SERPINF2 SERPING1 SFXN3 SH3BGRL SH3BGRL3 SH3TC1 SIGLEC1 SIGLEC10 SIGLEC12 SIGLEC15 SIGLEC7 SIGLEC9 SIRPA SIRPB1 SIRPB2 SIT1 SKAP1 SLA SLAMF1 SLAMF7 SLAMF8 SLC15A3 SLC18A1 SLC1A3 SLC22A16 SLC22A3 SLC25A45 SLC2A5 SLC2A6 SLC2A9 SLC31A2 SLC37A2 SLC38A6 SLC41A2 SLC46A3 SLC47A1 SLC49A3 SLC4A10 SLC67A1 SLC6A12 SLC7A7 SLC7A8 SLC8A1 SLC9A6 SLC9A9 SLCO2B1 SMAP2 SMIM10 SMIM3 SNTB1 SNX20 SOCS3 SOD2 SP100 SP110 SP140L SP7 SPAG8 SPATA12 SPATC1 SPATS1 SPI1 SPMIP9 SPN SPNS3 SPOCK2 SPTA1 SQOR SQSTM1 SRC SRGN SRPX2 ST18 ST3GAL5 ST3GAL6 STAC STAT4 STAT5A STK26 STX11 SULF2 SULT1C2 SYP TAFA1 TAFA3 TAGAP TAPBP TASL TBC1D10C TBC1D2 TBC1D9 TBXAS1 TBXT TCIRG1 TDO2 TDRD10 TESPA1 TFEB TFEC TGFA TGFBI TGM2 TH THEMIS THEMIS2 TICAM1 TIFAB TIMP1 TIPE2 TLR1 TLR2 TLR5 TLR8 TM4SF19 TMC8 TMCO4 TMEM119 TMEM138 TMEM150B TMEM163 TMEM176A TMEM176B TMEM255A TMEM273 TMEM45B TMEM71 TMIGD2 TMPRSS3 TNC TNF TNFAIP2 TNFAIP3 TNFAIP6 TNFAIP8 TNFRSF14 TNFRSF18 TNFRSF1B TNFRSF4 TNFSF10 TNFSF12 TNFSF12-TNFSF13 TNFSF13 TNFSF13B TNFSF14 TNFSF15 TNFSF8 TNIK TNNI2 TOR4A TP63 TPMT TRABD2A TRAF1 TRAF3IP3 TRARG1 TRAT1 TRERF1 TRIM47 TRIM67 TRPC3 TRPM2 TRPV2 TSC22D3 TSPAN32 TSPAN33 TSPO TSPY1 TSPY2 TUBA3C TUBAL3 TYMP TYROBP UBA7 UBASH3A UBASH3B UBD UBL4B UTS2B VAMP5 VASN VCAM1 VDR VMO1 VNN1 VNN2 VSIG2 VSIR VSTM1 WAS WDFY4 WIPF1 WNT10A XPNPEP2 ZDHHC14 ZEB2 ZG16B ZMYND10 ZMYND15 ZNF385A ZNF438 ZNF804A ZNF831

Column: NIHMS977848-supplement-6.xlsx-Group1_Seminoma_to_Group2_Semin-Unnamed_376; NIHMS977848-supplement-6.xlsx-Group1_Seminoma_to_Group2_Semin-Unnamed_616
Caption: we defined a ranked series of miRNAs that distinguish seminoma, EC, and other NSGCTs (**Table S5**)
Genes (859): AACS AADAT AASS ABCC8 ABCD4 ACADL ACBD7 ACP7 ACSL3 ACTN3 ADAMTS16 ADAMTS7 ADGRG2 ADGRL2 ADORA2B ADRA2C ADSS1 AFF2 AHCYL2 AKAIN1 AKAP1 AKR1E2 ALG10 ALG10B ALPG ALX1 AMER3 ANGPTL4 ANKRD35 ANKRD52 ANO2 AP1M2 APEX1 APLP1 ARFGEF3 ARHGAP8 ARHGDIG ARHGEF16 ARMC1 ARMH4 ARSI AS3MT ASPG ASXL3 ATAD3A ATCAY ATL2 ATN1 ATOH7 ATP12A ATP1A3 ATP2C1 ATRNL1 AXIN2 AZIN1 B3GALT1 B4GALNT4 BAMBI BCAM BCL2L10 BCL9 BEND6 BEX2 BEX3 BICD1 BNC2 BPNT2 BRD3 BRF2 BRSK1 BTBD2 BZW2 C12orf56 C12orf57 C19orf33 C1QTNF4 C1orf210 C2CD5 C2orf72 CA2 CABLES1 CABP1 CACHD1 CACNA1D CACNA2D2 CACNB2 CACNB3 CACNG4 CACNG7 CADM2 CALB1 CAMK2A CAMKMT CAMSAP3 CARM1 CASKIN1 CASKIN2 CATSPERT CBARP CBFA2T2 CBLC CCDC152 CCDC172 CCDC184 CCDC39 CCDC63 CCDC74B CCDC8 CCKBR CCNC CCNE1 CCT2 CD109 CD2AP CDC42BPG CDC42EP4 CDC45 CDC50B CDCP1 CDH1 CDH4 CDK5R2 CDR2L CEACAM6 CECR2 CELF3 CELF5 CEP78 CERS2 CFAP47 CFAP95 CGN CGNL1 CHAF1B CHDH CHGA CHML CHMP4C CHST2 CHST8 CIART CIMIP5 CIP2A CLCN1 CLDN12 CLDN3 CNFN CNIH4 CNMD CNPY2 CNR2 CNTNAP2 CNTNAP3 CNTNAP5 COCH COL11A1 COL23A1 CPS1 CRB3 CRIPTO CRISPLD1 CS CTNNA2 CTPS2 CTSE CYP2F1 CYS1 DACT1 DACT2 DACT3 DBNDD1 DBR1 DCBLD2 DCTN2 DDN DDT DDX25 DDX47 DENR DHX57 DKK1 DLG3 DLGAP1 DLX3 DMBX1 DMD DMGDH DMRT2 DMWD DNAJC22 DNER DNM3 DNMT3A DNMT3B DOCK6 DOK5 DOT1L DPPA4 DPY19L2 DRC11 DSC2 DSP DTL DTX3 DUS3L DUSP16 DYSF DZIP1 E2F5 E2F7 EBF2 ECT2 EEF1A2 EFCAB10 EFEMP1 EFNA2 EFR3B EGFR EIF4EBP2 ELFN1 ELFN2 EML1 EML5 ENO2 ENPP1 ENPP5 EPCAM EPHA8 EPHX3 ERC2 ERICH5 ERO1B ESPNL ESYT3 EVI5L EXO1 EXPH5 F11R F2RL1 FA2H FAM171A1 FAM171B FAM181B FAM184A FAM90A1 FAM9B FAT3 FBXL20 FBXO36 FBXO43 FGD4 FGFR2 FHDC1 FHIP2B FKBP4 FKRP FLG FLVCR1 FN3K FNDC4 FNTA FOXM1 FRAS1 FRMD6 FRMPD4 FRS2 FRY FTHL17 FUT1 FZD8 GABBR2 GABRQ GALNTL6 GARIN5B GCGR GCM2 GDF3 GFPT1 GFRA1 GGH GGT7 GINS1 GIPC2 GJA1 GK5 GLRB GLS2 GLT1D1 GMPS GNAO1 GNAZ GNB3 GNG4 GPAM GPATCH1 GPHN GPLD1 GPR153 GPR158 GPR173 GPR19 GPR27 GPR6 GPRASP2 GPRC5A GPRIN2 GREM2 GRHL1 GRIA1 GRID2 GRIN2D GRIP1 GRIP2 GSK3A GTF2IRD1 GTF3C2 GTPBP3 GYS1 GYS2 HACD1 HAND1 HAPLN4 HCAR1 HECW2 HIC2 HIF3A HIP1 HJV HMGB3 HOMER1 HOXB13 HPN HTR1D HYCC1 ICMT IFNLR1 IGSF1 ILF3 INAVA INPP5J INSM2 INSR INSYN1 IQGAP3 IQSEC2 IRF6 IRS1 ISL1 ISM1 ITM2C JPH3 KCNA6 KCNB1 KCND2 KCNG1 KCNG3 KCNH1 KCNJ14 KCNJ6 KCNK1 KCNK12 KCNK13 KCNN1 KCNN2 KCTD15 KDF1 KDM4A KDM4B KDM6A KHDC1 KHDC1L KHDC3L KHSRP KIAA1549L KIAA1586 KIAA1671 KICS2 KIF21A KIF23 KIF3C KIF4A KIF5A KIRREL2 KLB KLC3 KLF17 KLF4 KLHDC2 KLHDC9 KLK13 KLK2 KMT5C KRAS KREMEN1 KREMEN2 KRT7 LAMA1 LAMC2 LAPTM4B LARP4 LARP6 LGR4 LHFPL3 LIN28B LINGO1 LMNB2 LMO4 LMTK3 LONRF1 LPAR3 LRFN1 LRFN3 LRP11 LRP1B LRP6 LRRC34 LRRC4B LRRC59 LRRC8E LRRCC1 LRRN4 LRRTM1 LRRTM4 LUZP2 LYPLA1 LYSMD1 MAGEB2 MAL2 MAN1C1 MANEAL MAP3K10 MAP4K3 MAP7 MAPK4 MAPRE3 MARVELD3 MATN3 MBOAT2 MEGF10 MEIS3 MELTF MEX3D MFAP3L MGST1 MICU3 MINAR1 MMD MON2 MPP3 MRPL33 MRPS35 MSH6 MT1G MT1M MTA3 MTARC1 MTFR1 MTHFD1L MTMR7 MYBL2 MYBPHL MYH10 MYL6B MYLIP MYO3A MYO5C MYOCD MYOZ3 NACC1 NALF1 NANOG NAV3 NBPF11 NCAN NCR1 NEFH NELL1 NETO2 NEUROG1 NF2 NGEF NHSL3 NINL NKAIN1 NLGN4X NLRP11 NLRP12 NLRP2 NLRP7 NMT2 NOL10 NOS1 NOTO NPAS1 NR0B1 NR2F6 NRXN1 NSUN5 NT5DC2 NTF3 NUAK1 NUDT4 NUMBL NYAP1 NYNRIN ODAD2 OLFM2 ONECUT2 OR7D4 OR7E24 OVOL2 PABPC1L2B PABPC4L PAH PANK1 PAQR5 PATJ PBX1 PBX3 PCBP2 PCDH20 PCDH9 PCDHA1 PCDHA3 PCDHGC4 PCOLCE2 PDGFA PDIA2 PEG10 PEG3 PEX1 PEX5 PFKL PGCKA1 PHB2 PHC1 PIM2 PITPNM2 PKD1L1 PKN3 PKP3 PLA2G10 PLAAT1 PLAG1 PLCXD1 PLEKHA8 PLEKHG6 PLP1 PLPP1 PLPPR3 PNPLA5 POGK POGLUT2 POLQ POLR1F POM121 POMC POU3F2 POU5F1 POU5F1B PPFIA3 PPFIBP1 PPL PPM1G PPP1R1A PPP1R9A PPP2R2C PPP4R4 PRDM14 PRDX2 PRKAB2 PRKACG PRLR PRMT8 PROKR2 PROM2 PRSS50 PRSS8 PRUNE2 PSKH2 PSME4 PTAR1 PTGFRN PTPN20 PTPRM PTPRN PURG PVR PYGO1 R3HDM2 RAB15 RAB25 RAB3D RAB40A RAB40AL RAB6C RAB6D RAD51AP1 RALGPS2 RAP1GAP RASD1 RASEF RBPMS REEP1 REEP2 REPS1 RFX2 RGCC RGS11 RGS7 RGS7BP RGS8 RHPN2 RIMKLB RIMS2 RNASEH2A RND2 RNF125 RPA4 RPL36A RPL3L RPS5 RPS6KL1 RRP9 RSPO4 RTKN RTN4R RUSC1 RYR1 S100A1 SACK1B SALL3 SALL4 SAMD1 SAMD5 SCARA3 SCGB3A2 SCN8A SDK2 SDR42E1 SEC61G SELENOI SELENON SELENOV SEMA3E SEMA4C SEMA6A SEPHS1 SERP2 SERPINB12 SERPINB5 SETD1B SEZ6L2 SGSM1 SH3BP4 SH3GL3 SHANK3 SHROOM1 SIAH3 SINHCAF SIPA1L3 SLC10A4 SLC16A1 SLC16A8 SLC19A1 SLC19A3 SLC1A6 SLC25A18 SLC25A44 SLC25A48 SLC35F1 SLC39A10 SLC39A4 SLC44A1 SLC4A3 SLC4A8 SLC5A11 SLC6A11 SLC6A20 SLC6A5 SLC7A10 SLC9A4 SLCO1B3 SLIT1 SLITRK1 SMARCA4 SMARCB1 SMOX SNAP91 SNCB SNRPE SNURF SNX27 SOCS4 SOCS6 SOSTDC1 SOX4 SPACA1 SPAG1 SPIRE2 SPMIP5 SPSB2 SPSB4 SPTSSA SRGAP1 SRRM3 ST6GALNAC5 ST8SIA2 STAC2 STK35 STK38L STOX2 STYK1 SUCO SVEP1 SYN3 SYT1 SYT14 SYT17 SYT3 SYT6 SYT9 TAFA4 TAFA5 TAL2 TBC1D23 TBC1D32 TBXA2R TCEA1 TCEAL9 TCF19 TDRD12 TENM2 TENT5B TET1 TFAP2C TFDP2 THOC2 THUMPD3 TIAM2 TMEFF2 TMEM125 TMEM144 TMEM151B TMEM179 TMEM184B TMEM200C TMEM38B TMEM82 TMPO TMT1B TMTC1 TMTC3 TNNC2 TNNI1 TNRC6B TONSL TOP1MT TOP3B TOX2 TPD52 TRH TRIM28 TRIM58 TRIM61 TSC22D1 TSPAN18 TTC9B TUBA1A TUBA1C TULP2 UCHL3 UGT2B15 UGT3A1 ULBP2 ULK1 UNC13A UPF1 URGCP VASH2 VAV2 VGF VGLL4 VPS25 VPS37A VSIG10 VSNL1 VSTM2A WASF3 WASL WDR72 WEE1 WIPF3 WSCD1 XKR4 XKR6 XYLT1 YEATS4 YTHDF3 YY1AP1 ZBTB10 ZBTB18 ZBTB7C ZDHHC15 ZFHX4 ZFR2 ZFYVE9 ZHX1 ZIK1 ZKSCAN3 ZMYM3 ZNF100 ZNF112 ZNF114 ZNF117 ZNF146 ZNF154 ZNF180 ZNF222 ZNF223 ZNF233 ZNF234 ZNF253 ZNF256 ZNF257 ZNF284 ZNF320 ZNF324B ZNF384 ZNF395 ZNF418 ZNF423 ZNF429 ZNF486 ZNF490 ZNF491 ZNF543 ZNF552 ZNF557 ZNF586 ZNF607 ZNF608 ZNF620 ZNF625 ZNF626 ZNF648 ZNF662 ZNF667 ZNF676 ZNF695 ZNF70 ZNF714 ZNF717 ZNF74 ZNF749 ZNF814 ZNF883 ZSCAN22 ZSCAN5B

Column: NIHMS977848-supplement-6.xlsx-Group1_Seminoma_to_Group2_Semin-Unnamed_399
Caption: we defined a ranked series of miRNAs that distinguish seminoma, EC, and other NSGCTs (**Table S5**)
Genes (860): AACS AADAT AASS ABCC8 ABCD4 ACADL ACBD7 ACP7 ACSL3 ACTN3 ADAMTS16 ADAMTS7 ADGRG2 ADGRL2 ADORA2B ADRA2C ADSS1 AFF2 AHCYL2 AKAIN1 AKAP1 AKR1E2 ALG10 ALG10B ALPG ALX1 AMER3 ANGPTL4 ANKRD35 ANKRD52 ANO2 AP1M2 APEX1 APLP1 ARFGEF3 ARHGAP8 ARHGDIG ARHGEF16 ARMC1 ARMH4 ARSI AS3MT ASPG ASXL3 ATAD3A ATCAY ATL2 ATN1 ATOH7 ATP12A ATP1A3 ATP2C1 ATRNL1 AXIN2 AZIN1 B3GALT1 B4GALNT4 BAMBI BCAM BCL2L10 BCL9 BEND6 BEX2 BEX3 BICD1 BNC2 BPNT2 BRD3 BRF2 BRSK1 BTBD2 BZW2 C12orf56 C12orf57 C19orf33 C1QTNF4 C1orf210 C2 C2CD5 C2orf72 CA2 CABLES1 CABP1 CACHD1 CACNA1D CACNA2D2 CACNB2 CACNB3 CACNG4 CACNG7 CADM2 CALB1 CAMK2A CAMKMT CAMSAP3 CARM1 CASKIN1 CASKIN2 CATSPERT CBARP CBFA2T2 CBLC CCDC152 CCDC172 CCDC184 CCDC39 CCDC63 CCDC74B CCDC8 CCKBR CCNC CCNE1 CCT2 CD109 CD2AP CDC42BPG CDC42EP4 CDC45 CDC50B CDCP1 CDH1 CDH4 CDK5R2 CDR2L CEACAM6 CECR2 CELF3 CELF5 CEP78 CERS2 CFAP47 CFAP95 CGN CGNL1 CHAF1B CHDH CHGA CHML CHMP4C CHST2 CHST8 CIART CIMIP5 CIP2A CLCN1 CLDN12 CLDN3 CNFN CNIH4 CNMD CNPY2 CNR2 CNTNAP2 CNTNAP3 CNTNAP5 COCH COL11A1 COL23A1 CPS1 CRB3 CRIPTO CRISPLD1 CS CTNNA2 CTPS2 CTSE CYP2F1 CYS1 DACT1 DACT2 DACT3 DBNDD1 DBR1 DCBLD2 DCTN2 DDN DDT DDX25 DDX47 DENR DHX57 DKK1 DLG3 DLGAP1 DLX3 DMBX1 DMD DMGDH DMRT2 DMWD DNAJC22 DNER DNM3 DNMT3A DNMT3B DOCK6 DOK5 DOT1L DPPA4 DPY19L2 DRC11 DSC2 DSP DTL DTX3 DUS3L DUSP16 DYSF DZIP1 E2F5 E2F7 EBF2 ECT2 EEF1A2 EFCAB10 EFEMP1 EFNA2 EFR3B EGFR EIF4EBP2 ELFN1 ELFN2 EML1 EML5 ENO2 ENPP1 ENPP5 EPCAM EPHA8 EPHX3 ERC2 ERICH5 ERO1B ESPNL ESYT3 EVI5L EXO1 EXPH5 F11R F2RL1 FA2H FAM171A1 FAM171B FAM181B FAM184A FAM90A1 FAM9B FAT3 FBXL20 FBXO36 FBXO43 FGD4 FGFR2 FHDC1 FHIP2B FKBP4 FKRP FLG FLVCR1 FN3K FNDC4 FNTA FOXM1 FRAS1 FRMD6 FRMPD4 FRS2 FRY FTHL17 FUT1 FZD8 GABBR2 GABRQ GALNTL6 GARIN5B GCGR GCM2 GDF3 GFPT1 GFRA1 GGH GGT7 GINS1 GIPC2 GJA1 GK5 GLRB GLS2 GLT1D1 GMPS GNAO1 GNAZ GNB3 GNG4 GPAM GPATCH1 GPHN GPLD1 GPR153 GPR158 GPR173 GPR19 GPR27 GPR6 GPRASP2 GPRC5A GPRIN2 GREM2 GRHL1 GRIA1 GRID2 GRIN2D GRIP1 GRIP2 GSK3A GTF2IRD1 GTF3C2 GTPBP3 GYS1 GYS2 HACD1 HAND1 HAPLN4 HCAR1 HECW2 HIC2 HIF3A HIP1 HJV HMGB3 HOMER1 HOXB13 HPN HTR1D HYCC1 ICMT IFNLR1 IGSF1 ILF3 INAVA INPP5J INSM2 INSR INSYN1 IQGAP3 IQSEC2 IRF6 IRS1 ISL1 ISM1 ITM2C JPH3 KCNA6 KCNB1 KCND2 KCNG1 KCNG3 KCNH1 KCNJ14 KCNJ6 KCNK1 KCNK12 KCNK13 KCNN1 KCNN2 KCTD15 KDF1 KDM4A KDM4B KDM6A KHDC1 KHDC1L KHDC3L KHSRP KIAA1549L KIAA1586 KIAA1671 KICS2 KIF21A KIF23 KIF3C KIF4A KIF5A KIRREL2 KLB KLC3 KLF17 KLF4 KLHDC2 KLHDC9 KLK13 KLK2 KMT5C KRAS KREMEN1 KREMEN2 KRT7 LAMA1 LAMC2 LAPTM4B LARP4 LARP6 LGR4 LHFPL3 LIN28B LINGO1 LMNB2 LMO4 LMTK3 LONRF1 LPAR3 LRFN1 LRFN3 LRP11 LRP1B LRP6 LRRC34 LRRC4B LRRC59 LRRC8E LRRCC1 LRRN4 LRRTM1 LRRTM4 LUZP2 LYPLA1 LYSMD1 MAGEB2 MAL2 MAN1C1 MANEAL MAP3K10 MAP4K3 MAP7 MAPK4 MAPRE3 MARVELD3 MATN3 MBOAT2 MEGF10 MEIS3 MELTF MEX3D MFAP3L MGST1 MICU3 MINAR1 MMD MON2 MPP3 MRPL33 MRPS35 MSH6 MT1G MT1M MTA3 MTARC1 MTFR1 MTHFD1L MTMR7 MYBL2 MYBPHL MYH10 MYL6B MYLIP MYO3A MYO5C MYOCD MYOZ3 NACC1 NALF1 NANOG NAV3 NBPF11 NCAN NCR1 NEFH NELL1 NETO2 NEUROG1 NF2 NGEF NHSL3 NINL NKAIN1 NLGN4X NLRP11 NLRP12 NLRP2 NLRP7 NMT2 NOL10 NOS1 NOTO NPAS1 NR0B1 NR2F6 NRXN1 NSUN5 NT5DC2 NTF3 NUAK1 NUDT4 NUMBL NYAP1 NYNRIN ODAD2 OLFM2 ONECUT2 OR7D4 OR7E24 OVOL2 PABPC1L2B PABPC4L PAH PANK1 PAQR5 PATJ PBX1 PBX3 PCBP2 PCDH20 PCDH9 PCDHA1 PCDHA3 PCDHGC4 PCOLCE2 PDGFA PDIA2 PEG10 PEG3 PEX1 PEX5 PFKL PGCKA1 PHB2 PHC1 PIM2 PITPNM2 PKD1L1 PKN3 PKP3 PLA2G10 PLAAT1 PLAG1 PLCXD1 PLEKHA8 PLEKHG6 PLP1 PLPP1 PLPPR3 PNPLA5 POGK POGLUT2 POLQ POLR1F POM121 POMC POU3F2 POU5F1 POU5F1B PPFIA3 PPFIBP1 PPL PPM1G PPP1R1A PPP1R9A PPP2R2C PPP4R4 PRDM14 PRDX2 PRKAB2 PRKACG PRLR PRMT8 PROKR2 PROM2 PRSS50 PRSS8 PRUNE2 PSKH2 PSME4 PTAR1 PTGFRN PTPN20 PTPRM PTPRN PURG PVR PYGO1 R3HDM2 RAB15 RAB25 RAB3D RAB40A RAB40AL RAB6C RAB6D RAD51AP1 RALGPS2 RAP1GAP RASD1 RASEF RBPMS REEP1 REEP2 REPS1 RFX2 RGCC RGS11 RGS7 RGS7BP RGS8 RHPN2 RIMKLB RIMS2 RNASEH2A RND2 RNF125 RPA4 RPL36A RPL3L RPS5 RPS6KL1 RRP9 RSPO4 RTKN RTN4R RUSC1 RYR1 S100A1 SACK1B SALL3 SALL4 SAMD1 SAMD5 SCARA3 SCGB3A2 SCN8A SDK2 SDR42E1 SEC61G SELENOI SELENON SELENOV SEMA3E SEMA4C SEMA6A SEPHS1 SERP2 SERPINB12 SERPINB5 SETD1B SEZ6L2 SGSM1 SH3BP4 SH3GL3 SHANK3 SHROOM1 SIAH3 SINHCAF SIPA1L3 SLC10A4 SLC16A1 SLC16A8 SLC19A1 SLC19A3 SLC1A6 SLC25A18 SLC25A44 SLC25A48 SLC35F1 SLC39A10 SLC39A4 SLC44A1 SLC4A3 SLC4A8 SLC5A11 SLC6A11 SLC6A20 SLC6A5 SLC7A10 SLC9A4 SLCO1B3 SLIT1 SLITRK1 SMARCA4 SMARCB1 SMOX SNAP91 SNCB SNRPE SNURF SNX27 SOCS4 SOCS6 SOSTDC1 SOX4 SPACA1 SPAG1 SPIRE2 SPMIP5 SPSB2 SPSB4 SPTSSA SRGAP1 SRRM3 ST6GALNAC5 ST8SIA2 STAC2 STK35 STK38L STOX2 STYK1 SUCO SVEP1 SYN3 SYT1 SYT14 SYT17 SYT3 SYT6 SYT9 TAFA4 TAFA5 TAL2 TBC1D23 TBC1D32 TBXA2R TCEA1 TCEAL9 TCF19 TDRD12 TENM2 TENT5B TET1 TFAP2C TFDP2 THOC2 THUMPD3 TIAM2 TMEFF2 TMEM125 TMEM144 TMEM151B TMEM179 TMEM184B TMEM200C TMEM38B TMEM82 TMPO TMT1B TMTC1 TMTC3 TNNC2 TNNI1 TNRC6B TONSL TOP1MT TOP3B TOX2 TPD52 TRH TRIM28 TRIM58 TRIM61 TSC22D1 TSPAN18 TTC9B TUBA1A TUBA1C TULP2 UCHL3 UGT2B15 UGT3A1 ULBP2 ULK1 UNC13A UPF1 URGCP VASH2 VAV2 VGF VGLL4 VPS25 VPS37A VSIG10 VSNL1 VSTM2A WASF3 WASL WDR72 WEE1 WIPF3 WSCD1 XKR4 XKR6 XYLT1 YEATS4 YTHDF3 YY1AP1 ZBTB10 ZBTB18 ZBTB7C ZDHHC15 ZFHX4 ZFR2 ZFYVE9 ZHX1 ZIK1 ZKSCAN3 ZMYM3 ZNF100 ZNF112 ZNF114 ZNF117 ZNF146 ZNF154 ZNF180 ZNF222 ZNF223 ZNF233 ZNF234 ZNF253 ZNF256 ZNF257 ZNF284 ZNF320 ZNF324B ZNF384 ZNF395 ZNF418 ZNF423 ZNF429 ZNF486 ZNF490 ZNF491 ZNF543 ZNF552 ZNF557 ZNF586 ZNF607 ZNF608 ZNF620 ZNF625 ZNF626 ZNF648 ZNF662 ZNF667 ZNF676 ZNF695 ZNF70 ZNF714 ZNF717 ZNF74 ZNF749 ZNF814 ZNF883 ZSCAN22 ZSCAN5B

Column: NIHMS977848-supplement-6.xlsx-Group1_Seminoma_to_Group2_Semin-Unnamed_503
Caption: we defined a ranked series of miRNAs that distinguish seminoma, EC, and other NSGCTs (**Table S5**)
Genes (860): AACS AADAT AASS ABCC8 ABCD4 ACADL ACBD7 ACP7 ACSL3 ACTN3 ADAMTS16 ADAMTS7 ADGRG2 ADGRL2 ADORA2B ADRA2C ADSS1 AFF2 AHCYL2 AKAIN1 AKAP1 AKR1E2 ALG10 ALG10B ALPG ALX1 AMER3 ANGPTL4 ANKRD35 ANKRD52 ANO2 AP1M2 APEX1 APLP1 ARFGEF3 ARHGAP8 ARHGDIG ARHGEF16 ARMC1 ARMH4 ARSI AS3MT ASPG ASXL3 ATAD3A ATCAY ATL2 ATN1 ATOH7 ATP12A ATP1A3 ATP2C1 ATRNL1 AXIN2 AZIN1 B3GALT1 B4GALNT4 BAMBI BCAM BCL2L10 BCL9 BEND6 BEX2 BEX3 BICD1 BNC2 BPNT2 BRD3 BRF2 BRSK1 BTBD2 BZW2 C12orf56 C12orf57 C19orf33 C1QTNF4 C1orf210 C2CD5 C2orf72 C6 CA2 CABLES1 CABP1 CACHD1 CACNA1D CACNA2D2 CACNB2 CACNB3 CACNG4 CACNG7 CADM2 CALB1 CAMK2A CAMKMT CAMSAP3 CARM1 CASKIN1 CASKIN2 CATSPERT CBARP CBFA2T2 CBLC CCDC152 CCDC172 CCDC184 CCDC39 CCDC63 CCDC74B CCDC8 CCKBR CCNC CCNE1 CCT2 CD109 CD2AP CDC42BPG CDC42EP4 CDC45 CDC50B CDCP1 CDH1 CDH4 CDK5R2 CDR2L CEACAM6 CECR2 CELF3 CELF5 CEP78 CERS2 CFAP47 CFAP95 CGN CGNL1 CHAF1B CHDH CHGA CHML CHMP4C CHST2 CHST8 CIART CIMIP5 CIP2A CLCN1 CLDN12 CLDN3 CNFN CNIH4 CNMD CNPY2 CNR2 CNTNAP2 CNTNAP3 CNTNAP5 COCH COL11A1 COL23A1 CPS1 CRB3 CRIPTO CRISPLD1 CS CTNNA2 CTPS2 CTSE CYP2F1 CYS1 DACT1 DACT2 DACT3 DBNDD1 DBR1 DCBLD2 DCTN2 DDN DDT DDX25 DDX47 DENR DHX57 DKK1 DLG3 DLGAP1 DLX3 DMBX1 DMD DMGDH DMRT2 DMWD DNAJC22 DNER DNM3 DNMT3A DNMT3B DOCK6 DOK5 DOT1L DPPA4 DPY19L2 DRC11 DSC2 DSP DTL DTX3 DUS3L DUSP16 DYSF DZIP1 E2F5 E2F7 EBF2 ECT2 EEF1A2 EFCAB10 EFEMP1 EFNA2 EFR3B EGFR EIF4EBP2 ELFN1 ELFN2 EML1 EML5 ENO2 ENPP1 ENPP5 EPCAM EPHA8 EPHX3 ERC2 ERICH5 ERO1B ESPNL ESYT3 EVI5L EXO1 EXPH5 F11R F2RL1 FA2H FAM171A1 FAM171B FAM181B FAM184A FAM90A1 FAM9B FAT3 FBXL20 FBXO36 FBXO43 FGD4 FGFR2 FHDC1 FHIP2B FKBP4 FKRP FLG FLVCR1 FN3K FNDC4 FNTA FOXM1 FRAS1 FRMD6 FRMPD4 FRS2 FRY FTHL17 FUT1 FZD8 GABBR2 GABRQ GALNTL6 GARIN5B GCGR GCM2 GDF3 GFPT1 GFRA1 GGH GGT7 GINS1 GIPC2 GJA1 GK5 GLRB GLS2 GLT1D1 GMPS GNAO1 GNAZ GNB3 GNG4 GPAM GPATCH1 GPHN GPLD1 GPR153 GPR158 GPR173 GPR19 GPR27 GPR6 GPRASP2 GPRC5A GPRIN2 GREM2 GRHL1 GRIA1 GRID2 GRIN2D GRIP1 GRIP2 GSK3A GTF2IRD1 GTF3C2 GTPBP3 GYS1 GYS2 HACD1 HAND1 HAPLN4 HCAR1 HECW2 HIC2 HIF3A HIP1 HJV HMGB3 HOMER1 HOXB13 HPN HTR1D HYCC1 ICMT IFNLR1 IGSF1 ILF3 INAVA INPP5J INSM2 INSR INSYN1 IQGAP3 IQSEC2 IRF6 IRS1 ISL1 ISM1 ITM2C JPH3 KCNA6 KCNB1 KCND2 KCNG1 KCNG3 KCNH1 KCNJ14 KCNJ6 KCNK1 KCNK12 KCNK13 KCNN1 KCNN2 KCTD15 KDF1 KDM4A KDM4B KDM6A KHDC1 KHDC1L KHDC3L KHSRP KIAA1549L KIAA1586 KIAA1671 KICS2 KIF21A KIF23 KIF3C KIF4A KIF5A KIRREL2 KLB KLC3 KLF17 KLF4 KLHDC2 KLHDC9 KLK13 KLK2 KMT5C KRAS KREMEN1 KREMEN2 KRT7 LAMA1 LAMC2 LAPTM4B LARP4 LARP6 LGR4 LHFPL3 LIN28B LINGO1 LMNB2 LMO4 LMTK3 LONRF1 LPAR3 LRFN1 LRFN3 LRP11 LRP1B LRP6 LRRC34 LRRC4B LRRC59 LRRC8E LRRCC1 LRRN4 LRRTM1 LRRTM4 LUZP2 LYPLA1 LYSMD1 MAGEB2 MAL2 MAN1C1 MANEAL MAP3K10 MAP4K3 MAP7 MAPK4 MAPRE3 MARVELD3 MATN3 MBOAT2 MEGF10 MEIS3 MELTF MEX3D MFAP3L MGST1 MICU3 MINAR1 MMD MON2 MPP3 MRPL33 MRPS35 MSH6 MT1G MT1M MTA3 MTARC1 MTFR1 MTHFD1L MTMR7 MYBL2 MYBPHL MYH10 MYL6B MYLIP MYO3A MYO5C MYOCD MYOZ3 NACC1 NALF1 NANOG NAV3 NBPF11 NCAN NCR1 NEFH NELL1 NETO2 NEUROG1 NF2 NGEF NHSL3 NINL NKAIN1 NLGN4X NLRP11 NLRP12 NLRP2 NLRP7 NMT2 NOL10 NOS1 NOTO NPAS1 NR0B1 NR2F6 NRXN1 NSUN5 NT5DC2 NTF3 NUAK1 NUDT4 NUMBL NYAP1 NYNRIN ODAD2 OLFM2 ONECUT2 OR7D4 OR7E24 OVOL2 PABPC1L2B PABPC4L PAH PANK1 PAQR5 PATJ PBX1 PBX3 PCBP2 PCDH20 PCDH9 PCDHA1 PCDHA3 PCDHGC4 PCOLCE2 PDGFA PDIA2 PEG10 PEG3 PEX1 PEX5 PFKL PGCKA1 PHB2 PHC1 PIM2 PITPNM2 PKD1L1 PKN3 PKP3 PLA2G10 PLAAT1 PLAG1 PLCXD1 PLEKHA8 PLEKHG6 PLP1 PLPP1 PLPPR3 PNPLA5 POGK POGLUT2 POLQ POLR1F POM121 POMC POU3F2 POU5F1 POU5F1B PPFIA3 PPFIBP1 PPL PPM1G PPP1R1A PPP1R9A PPP2R2C PPP4R4 PRDM14 PRDX2 PRKAB2 PRKACG PRLR PRMT8 PROKR2 PROM2 PRSS50 PRSS8 PRUNE2 PSKH2 PSME4 PTAR1 PTGFRN PTPN20 PTPRM PTPRN PURG PVR PYGO1 R3HDM2 RAB15 RAB25 RAB3D RAB40A RAB40AL RAB6C RAB6D RAD51AP1 RALGPS2 RAP1GAP RASD1 RASEF RBPMS REEP1 REEP2 REPS1 RFX2 RGCC RGS11 RGS7 RGS7BP RGS8 RHPN2 RIMKLB RIMS2 RNASEH2A RND2 RNF125 RPA4 RPL36A RPL3L RPS5 RPS6KL1 RRP9 RSPO4 RTKN RTN4R RUSC1 RYR1 S100A1 SACK1B SALL3 SALL4 SAMD1 SAMD5 SCARA3 SCGB3A2 SCN8A SDK2 SDR42E1 SEC61G SELENOI SELENON SELENOV SEMA3E SEMA4C SEMA6A SEPHS1 SERP2 SERPINB12 SERPINB5 SETD1B SEZ6L2 SGSM1 SH3BP4 SH3GL3 SHANK3 SHROOM1 SIAH3 SINHCAF SIPA1L3 SLC10A4 SLC16A1 SLC16A8 SLC19A1 SLC19A3 SLC1A6 SLC25A18 SLC25A44 SLC25A48 SLC35F1 SLC39A10 SLC39A4 SLC44A1 SLC4A3 SLC4A8 SLC5A11 SLC6A11 SLC6A20 SLC6A5 SLC7A10 SLC9A4 SLCO1B3 SLIT1 SLITRK1 SMARCA4 SMARCB1 SMOX SNAP91 SNCB SNRPE SNURF SNX27 SOCS4 SOCS6 SOSTDC1 SOX4 SPACA1 SPAG1 SPIRE2 SPMIP5 SPSB2 SPSB4 SPTSSA SRGAP1 SRRM3 ST6GALNAC5 ST8SIA2 STAC2 STK35 STK38L STOX2 STYK1 SUCO SVEP1 SYN3 SYT1 SYT14 SYT17 SYT3 SYT6 SYT9 TAFA4 TAFA5 TAL2 TBC1D23 TBC1D32 TBXA2R TCEA1 TCEAL9 TCF19 TDRD12 TENM2 TENT5B TET1 TFAP2C TFDP2 THOC2 THUMPD3 TIAM2 TMEFF2 TMEM125 TMEM144 TMEM151B TMEM179 TMEM184B TMEM200C TMEM38B TMEM82 TMPO TMT1B TMTC1 TMTC3 TNNC2 TNNI1 TNRC6B TONSL TOP1MT TOP3B TOX2 TPD52 TRH TRIM28 TRIM58 TRIM61 TSC22D1 TSPAN18 TTC9B TUBA1A TUBA1C TULP2 UCHL3 UGT2B15 UGT3A1 ULBP2 ULK1 UNC13A UPF1 URGCP VASH2 VAV2 VGF VGLL4 VPS25 VPS37A VSIG10 VSNL1 VSTM2A WASF3 WASL WDR72 WEE1 WIPF3 WSCD1 XKR4 XKR6 XYLT1 YEATS4 YTHDF3 YY1AP1 ZBTB10 ZBTB18 ZBTB7C ZDHHC15 ZFHX4 ZFR2 ZFYVE9 ZHX1 ZIK1 ZKSCAN3 ZMYM3 ZNF100 ZNF112 ZNF114 ZNF117 ZNF146 ZNF154 ZNF180 ZNF222 ZNF223 ZNF233 ZNF234 ZNF253 ZNF256 ZNF257 ZNF284 ZNF320 ZNF324B ZNF384 ZNF395 ZNF418 ZNF423 ZNF429 ZNF486 ZNF490 ZNF491 ZNF543 ZNF552 ZNF557 ZNF586 ZNF607 ZNF608 ZNF620 ZNF625 ZNF626 ZNF648 ZNF662 ZNF667 ZNF676 ZNF695 ZNF70 ZNF714 ZNF717 ZNF74 ZNF749 ZNF814 ZNF883 ZSCAN22 ZSCAN5B

Column: NIHMS977848-supplement-6.xlsx-Group1_Seminoma_to_Group2_Semin-Unnamed_511
Caption: we defined a ranked series of miRNAs that distinguish seminoma, EC, and other NSGCTs (**Table S5**)
Genes (860): AACS AADAT AASS ABCC8 ABCD4 ACADL ACBD7 ACP7 ACSL3 ACTN3 ADAMTS16 ADAMTS7 ADGRG2 ADGRL2 ADORA2B ADRA2C ADSS1 AFF2 AHCYL2 AKAIN1 AKAP1 AKR1E2 ALG10 ALG10B ALPG ALX1 AMER3 ANGPTL4 ANKRD35 ANKRD52 ANO2 AP1M2 APEX1 APLP1 ARFGEF3 ARHGAP8 ARHGDIG ARHGEF16 ARMC1 ARMH4 ARSI AS3MT ASPG ASXL3 ATAD3A ATCAY ATL2 ATN1 ATOH7 ATP12A ATP1A3 ATP2C1 ATRNL1 AXIN2 AZIN1 B3GALT1 B4GALNT4 BAMBI BCAM BCL2L10 BCL9 BEND6 BEX2 BEX3 BICD1 BNC2 BPNT2 BRD3 BRF2 BRSK1 BTBD2 BZW2 C12orf56 C12orf57 C19orf33 C1QTNF4 C1orf210 C2CD5 C2orf72 CA2 CABLES1 CABP1 CACHD1 CACNA1D CACNA2D2 CACNB2 CACNB3 CACNG4 CACNG7 CADM2 CALB1 CAMK2A CAMKMT CAMSAP3 CARM1 CASKIN1 CASKIN2 CATSPERT CBARP CBFA2T2 CBLC CCDC152 CCDC172 CCDC184 CCDC39 CCDC63 CCDC74B CCDC8 CCKBR CCNC CCNE1 CCT2 CD109 CD2AP CDC42BPG CDC42EP4 CDC45 CDC50B CDCP1 CDH1 CDH4 CDK5R2 CDR2L CEACAM6 CECR2 CELF3 CELF5 CEP78 CERS2 CFAP47 CFAP95 CGN CGNL1 CHAF1B CHDH CHGA CHML CHMP4C CHST2 CHST8 CIART CIMIP5 CIP2A CLCN1 CLDN12 CLDN3 CNFN CNIH4 CNMD CNPY2 CNR2 CNTNAP2 CNTNAP3 CNTNAP5 COCH COL11A1 COL23A1 CPS1 CRB3 CRIPTO CRISPLD1 CS CTNNA2 CTPS2 CTSE CYP2F1 CYS1 DACT1 DACT2 DACT3 DBNDD1 DBR1 DCBLD2 DCTN2 DDN DDT DDX25 DDX47 DENR DHX57 DKK1 DLG3 DLGAP1 DLX3 DMBX1 DMD DMGDH DMRT2 DMWD DNAJC22 DNER DNM3 DNMT3A DNMT3B DOCK6 DOK5 DOT1L DPPA4 DPY19L2 DRC11 DSC2 DSP DTL DTX3 DUS3L DUSP16 DYSF DZIP1 E2F5 E2F7 EBF2 ECT2 EEF1A2 EFCAB10 EFEMP1 EFNA2 EFR3B EGFR EIF4EBP2 ELFN1 ELFN2 EML1 EML5 ENO2 ENPP1 ENPP5 EPCAM EPHA8 EPHX3 ERC2 ERICH5 ERO1B ESPNL ESYT3 EVI5L EXO1 EXPH5 F11R F2RL1 FA2H FAM171A1 FAM171B FAM181B FAM184A FAM90A1 FAM9B FAT3 FBXL20 FBXO36 FBXO43 FGD4 FGFR2 FHDC1 FHIP2B FKBP4 FKRP FLG FLVCR1 FN3K FNDC4 FNTA FOXM1 FRAS1 FRMD6 FRMPD4 FRS2 FRY FTHL17 FUT1 FZD8 GABBR2 GABRQ GALNTL6 GARIN5B GCGR GCM2 GDF3 GFPT1 GFRA1 GGH GGT7 GINS1 GIPC2 GJA1 GK5 GLRB GLS2 GLT1D1 GMPS GNAO1 GNAZ GNB3 GNG4 GPAM GPATCH1 GPHN GPLD1 GPR153 GPR158 GPR173 GPR19 GPR27 GPR6 GPRASP2 GPRC5A GPRIN2 GREM2 GRHL1 GRIA1 GRID2 GRIN2D GRIP1 GRIP2 GSK3A GTF2IRD1 GTF3C2 GTPBP3 GYS1 GYS2 HACD1 HAND1 HAPLN4 HCAR1 HECW2 HIC2 HIF3A HIP1 HJV HMGB3 HOMER1 HOXB13 HPN HTR1D HYCC1 ICMT IFNLR1 IGSF1 ILF3 INAVA INPP5J INSM2 INSR INSYN1 IQGAP3 IQSEC2 IRF6 IRS1 ISL1 ISM1 ITM2C JPH3 KCNA6 KCNB1 KCND2 KCNG1 KCNG3 KCNH1 KCNJ14 KCNJ6 KCNK1 KCNK12 KCNK13 KCNN1 KCNN2 KCTD15 KDF1 KDM4A KDM4B KDM6A KHDC1 KHDC1L KHDC3L KHSRP KIAA1549L KIAA1586 KIAA1671 KICS2 KIF21A KIF23 KIF3C KIF4A KIF5A KIRREL2 KLB KLC3 KLF17 KLF4 KLHDC2 KLHDC9 KLK13 KLK2 KMT5C KRAS KREMEN1 KREMEN2 KRT7 LAMA1 LAMC2 LAPTM4B LARP4 LARP6 LGR4 LHFPL3 LIN28B LINGO1 LMNB2 LMO4 LMTK3 LONRF1 LPAR3 LRFN1 LRFN3 LRP11 LRP1B LRP6 LRRC34 LRRC4B LRRC59 LRRC8E LRRCC1 LRRN4 LRRTM1 LRRTM4 LUZP2 LYPLA1 LYSMD1 MAGEB2 MAL2 MAN1C1 MANEAL MAP3K10 MAP4K3 MAP7 MAPK4 MAPRE3 MARVELD3 MATN3 MBOAT2 MEGF10 MEIS3 MELTF MEX3D MFAP3L MGST1 MICU3 MINAR1 MMD MON2 MPP3 MRPL33 MRPS35 MSH6 MT1G MT1M MTA3 MTARC1 MTFR1 MTHFD1L MTMR7 MYBL2 MYBPHL MYH10 MYL6B MYLIP MYO3A MYO5C MYOCD MYOZ3 NACC1 NALF1 NANOG NAV3 NBPF11 NCAN NCR1 NEFH NELL1 NETO2 NEUROG1 NF2 NGEF NHSL3 NINL NKAIN1 NLGN4X NLRP11 NLRP12 NLRP2 NLRP7 NMT2 NOL10 NOS1 NOTO NPAS1 NR0B1 NR2F6 NRXN1 NSUN5 NT5DC2 NTF3 NUAK1 NUDT4 NUMBL NYAP1 NYNRIN ODAD2 OLFM2 ONECUT2 OR7D4 OR7E24 OVOL2 PABPC1L2B PABPC4L PAH PANK1 PAQR5 PATJ PBX1 PBX3 PCBP2 PCDH20 PCDH9 PCDHA1 PCDHA3 PCDHGC4 PCOLCE2 PDGFA PDIA2 PEG10 PEG3 PEX1 PEX5 PFKL PGCKA1 PHB2 PHC1 PIM2 PITPNM2 PKD1L1 PKN3 PKP3 PLA2G10 PLAAT1 PLAG1 PLCXD1 PLEKHA8 PLEKHG6 PLP1 PLPP1 PLPPR3 PNPLA5 POGK POGLUT2 POLQ POLR1F POM121 POMC POU3F2 POU5F1 POU5F1B PPFIA3 PPFIBP1 PPL PPM1G PPP1R1A PPP1R9A PPP2R2C PPP4R4 PRDM14 PRDX2 PRKAB2 PRKACG PRLR PRMT8 PROKR2 PROM2 PRSS50 PRSS8 PRUNE2 PSKH2 PSME4 PTAR1 PTGFRN PTPN20 PTPRM PTPRN PURG PVR PYGO1 R3HDM2 RAB15 RAB25 RAB3D RAB40A RAB40AL RAB6C RAB6D RAD51AP1 RALGPS2 RAP1GAP RASD1 RASEF RBPMS REEP1 REEP2 REPS1 RFX2 RGCC RGS11 RGS7 RGS7BP RGS8 RHPN2 RIMKLB RIMS2 RNASEH2A RND2 RNF125 RPA4 RPL36A RPL3L RPS5 RPS6KL1 RRP9 RSPO4 RTKN RTN4R RUSC1 RYR1 S100A1 SACK1B SALL3 SALL4 SAMD1 SAMD5 SCARA3 SCGB3A2 SCN8A SDK2 SDR42E1 SEC61G SELENOI SELENON SELENOV SEMA3E SEMA4C SEMA6A SEPHS1 SERP2 SERPINB12 SERPINB5 SETD1B SEZ6L2 SGSM1 SH3BP4 SH3GL3 SHANK3 SHROOM1 SIAH3 SINHCAF SIPA1L3 SLC10A4 SLC16A1 SLC16A8 SLC19A1 SLC19A3 SLC1A6 SLC25A18 SLC25A44 SLC25A48 SLC35F1 SLC39A10 SLC39A4 SLC44A1 SLC4A3 SLC4A8 SLC5A11 SLC6A11 SLC6A20 SLC6A5 SLC7A10 SLC9A4 SLCO1B3 SLIT1 SLITRK1 SMARCA4 SMARCB1 SMOX SNAP91 SNCB SNRPE SNURF SNX27 SOCS4 SOCS6 SOSTDC1 SOX4 SPACA1 SPAG1 SPIRE2 SPMIP5 SPSB2 SPSB4 SPTSSA SRGAP1 SRRM3 ST6GALNAC5 ST8SIA2 STAC2 STK35 STK38L STOX2 STYK1 SUCO SVEP1 SYN3 SYT1 SYT14 SYT17 SYT3 SYT6 SYT9 TAFA4 TAFA5 TAL2 TBC1D23 TBC1D32 TBXA2R TBXT TCEA1 TCEAL9 TCF19 TDRD12 TENM2 TENT5B TET1 TFAP2C TFDP2 THOC2 THUMPD3 TIAM2 TMEFF2 TMEM125 TMEM144 TMEM151B TMEM179 TMEM184B TMEM200C TMEM38B TMEM82 TMPO TMT1B TMTC1 TMTC3 TNNC2 TNNI1 TNRC6B TONSL TOP1MT TOP3B TOX2 TPD52 TRH TRIM28 TRIM58 TRIM61 TSC22D1 TSPAN18 TTC9B TUBA1A TUBA1C TULP2 UCHL3 UGT2B15 UGT3A1 ULBP2 ULK1 UNC13A UPF1 URGCP VASH2 VAV2 VGF VGLL4 VPS25 VPS37A VSIG10 VSNL1 VSTM2A WASF3 WASL WDR72 WEE1 WIPF3 WSCD1 XKR4 XKR6 XYLT1 YEATS4 YTHDF3 YY1AP1 ZBTB10 ZBTB18 ZBTB7C ZDHHC15 ZFHX4 ZFR2 ZFYVE9 ZHX1 ZIK1 ZKSCAN3 ZMYM3 ZNF100 ZNF112 ZNF114 ZNF117 ZNF146 ZNF154 ZNF180 ZNF222 ZNF223 ZNF233 ZNF234 ZNF253 ZNF256 ZNF257 ZNF284 ZNF320 ZNF324B ZNF384 ZNF395 ZNF418 ZNF423 ZNF429 ZNF486 ZNF490 ZNF491 ZNF543 ZNF552 ZNF557 ZNF586 ZNF607 ZNF608 ZNF620 ZNF625 ZNF626 ZNF648 ZNF662 ZNF667 ZNF676 ZNF695 ZNF70 ZNF714 ZNF717 ZNF74 ZNF749 ZNF814 ZNF883 ZSCAN22 ZSCAN5B
